Gene lists read by software from the paper's tables and supplementary files (Rummagene). Names were converted to human gene symbols, whatever the organism studied; row order is not kept.

Genes (9): CCL2, CX3CR1, CXCL1, CXCL10, HPRT1, P2RY12, TNFRSF1A, TNFRSF1B, TREM2
Column: fnins-13-00781.nxml--Gene
Caption: Green/ROX qPCR Master Mix (2X) (Thermo Fisher Scientific) protocol. Primer sequences used for RT-PCR (**Table 1**)  Primer sequences for RT-PCRCD11bCX3CR1Arg1CCL2CXCL10CXCL1TREM2P2RY12iNOSIL-1βTNFR1TNFR2HPRT1

Paper: PMC6692878
